Paper: PMC8882467
Source: Rummagene, which extracts columns of genes from supplementary tables. Genes are given as human symbols even where the study used another organism, and not in the table's order.

Column: 43018_2022_332_MOESM3_ESM.xlsx-F1_panel_A-SYMBOL
Genes (20): KRAS, MTOR, BRAF, MET, ERBB2, NRAS, NPM1, EGFR, PDGFRA, TP53, KIT, DNMT3A, ESR1, FGFR3, FLT3, ABL1, MAP2K1, PIK3CA, NT5C2, ALK

Column: 43018_2022_332_MOESM4_ESM.xlsx-F2_panel_E_cadd_vs_KBs-SYMBOL
Genes (155): BRIP1, SDHAF2, SMAD4, ARID2, SDHA, FANCA, KDM6A, GATA1, CTCF, DNMT3A, GRIN2A, LZTR1, ARID1B, IKZF1, POLG, PIK3R1, RUNX1, RAD51B, NOTCH1, SPOP, CDK12, NF1, CASP8, XPA, PTPRT, FAT1, ARHGEF10, BCOR, NOTCH2, TET2, MLH1, RPL10, POT1, SDHD, KMT2D, STK11, SMAD3, TP53, PTCH1, CREBBP, SOX9, SDHB, FANCF, PTEN, FBXO11, FANCG, APC, TNFAIP3, SETD2, DICER1, GATA3, BUB1B, RAD51D, ZFHX3, DNM2, HNF1A, FAS, PAX5, ERCC2, FLCN, PTPRD, FANCD2, BARD1, TMEM127, CIITA, SBDS, FH, ATR, PRF1, KEAP1, EXT1, ETNK1, TGFBR2, NBN, SMARCB1, PALB2, KMT2C, CIC, FBXW7, FANCE, CAMTA1, WRN, ERCC4, SUFU, PHOX2B, CLTC, PPARG, CUL3, TPM3, SMAD2, PPP6C, ASXL1, MEN1, FANCC, SMARCA4, PPP2R1A, CHD2, BAP1, ETV6, MGMT, NF2, ARID1A, SDHC, PML, CNTNAP2, MAP3K1, MYH9, PHF6, RPL5, RAD51C, DDX3X, FUS, CDH11, RB1, BLM, EXT2, STAG1, WT1, MSH6, TSC1, KDM5C, ATRX, RANBP2, EP300, ASXL2, CDKN2A, CDKN1B, TSC2, MSH2, ELF3, ATM, AMER1, MED12, FAT4, VHL, CDH1, PMS2, XPC, AXIN2, ROBO2, BRCA1, RAD54L, SMC1A, NDRG1, CHEK2, SMARCE1, MUTYH, BRCA2, RNF43, RAD50, CLTCL1, SOCS1, ERCC5, KAT6B, SH2B3

Column: 43018_2022_332_MOESM4_ESM.xlsx-F2_panel_E_cadd_vs_simulations-SYMBOL
Genes (20): ATR, BRCA2, BAP1, ARID1A, MLH1, PTEN, MSH2, WT1, ATM, APC, ATRX, PMS2, BARD1, NF1, VHL, FANCA, MSH6, POLE, TP53, BRCA1

Column: 43018_2022_332_MOESM5_ESM.xlsx-F3_panel_A_B-SYMBOL
Genes (39): KMT2C, GNAS, NOTCH2, NOTCH1, NRAS, MTOR, CDK12, ATM, EP300, TERT, AMER1, BRCA1, NF1, EZH2, TSC1, KMT2D, SETD2, ATRX, BRAF, CREBBP, FAT1, IDH1, FGFR3, TSC2, PIK3CA, FANCA, ATR, ERBB2, EGFR, KIT, BRCA2, SPEN, TP53, BRIP1, KRAS, CDKN2A, ARID1A, APC, ARID1B

Column: 43018_2022_332_MOESM7_ESM.xlsx-F5_B-Gene
Genes (11): PMS2, CHEK2, RAD51D, MSH6, BRCA1, APC, SDHB, BRCA2, MLH1, ATM, BRIP1
